Source: Rummagene, which extracts columns of genes from supplementary tables. Genes are given as human symbols even where the study used another organism, and not in the table's order.

Genes (1031): A2M, ACACB, ACE2, ACKR3, ACP1, ACSL4, ACTL6A, ACTN4, ACVR1, ACVR1C, ACVRL1, ADAM10, ADAM17, ADCYAP1, ADM2, ADRA1A, ADRA1B, ADRA1D, AGT, AHR, AIP, AKAP12, AKAP5, AKR1B1, AKT1, ALB, ALOX12, ALX1, AMELX, AMER1, ANGPT1, ANGPT2, ANKH, ANLN, ANXA2, APC, APOE, APP, AR, AREG, ARID1A, ARNT, ARSA, ASCL1, ASF1A, ASXL1, ASXL2, ATAD3A, ATF2, ATF4, ATF6, ATF6B, ATN1, ATOH1, ATP1A1, ATP2A1, ATP7B, ATP8A2, ATXN7, AURKA, BACH1, BAG1, BAG6, BANP, BBC3, BCL2L1, BCL6, BDKRB2, BDNF, BIRC5, BMI1, BMP1, BMP15, BMP2, BMP4, BMP6, BMP7, BMX, BRCA1, BRD2, BRD4, BRD7, BRMS1, BTK, CA4, CACNA1C, CACNA1D, CALCA, CALCR, CALR, CASZ1, CAV1, CBX2, CBX4, CBX5, CBX7, CCAR1, CCK, CCN1, CCN2, CCN3, CCN5, CCN6, CCNA2, CCND1, CCNE1, CCT5, CD38, CDCA7L, CDH1, CDH2, CDK1, CDK2, CDK2AP1, CDK4, CDK8, CDK9, CDKN1A, CDKN1B, CDKN2A, CDX2, CEACAM1, CEBPA, CEBPB, CEBPD, CERS2, CETP, CFTR, CHADL, CHD4, CHEK1, CHGA, CHI3L1, CHMP2B, CHUK, CKS2, CLCA2, CLDN4, CLOCK, CLTC, CNGB3, CNOT7, CNR1, CNTF, COL18A1, COL1A1, COL2A1, COL4A3, COLQ, COMMD1, COX4I1, CPE, CPEB3, CPXM1, CREB1, CREBBP, CREBZF, CREM, CSF1, CSF2, CSF3, CSHL1, CSNK2A1, CST5, CTH, CTNNAL1, CTNNB1, CTSB, CTSG, CUL4B, CUL7, CUX1, CXCL12, CXCR4, CYB5R4, CYP2J2, CYP3A4, CYP51A1, CYSLTR1, CYSLTR2, DAB2, DAB2IP, DACH1, DAG1, DCAF1, DCC, DCLK1, DDB1, DDB2, DDIT3, DDR1, DDX24, DDX5, DEF6, DERL1, DES, DGCR8, DHPS, DIABLO, DICER1, DKK1, DLC1, DLG4, DLL3, DLX2, DMD, DNAJB4, DNM1L, DNM2, DNMT1, DNMT3A, DNMT3B, DST, DUOXA1, DVL2, DYNLL1, DYRK1A, E2F1, E2F2, E2F3, E2F4, E2F5, E2F6, E2F7, E2F8, EBF3, ECM1, EDA, EDAR, EDEM1, EDN1, EDNRA, EED, EEF1D, EFEMP1, EFNA1, EFNA2, EFNA3, EFNA4, EFNA5, EGF, EGFR, EGLN1, EGR1, EGR2, EGR3, EHMT1, EIF2A, EIF2AK2, EIF3E, EIF4E2, EIF4G2, EIF5A, ELAVL4, ELK1, ELL, ELOVL5, EMX2, ENG, EOMES, EP300, EP400, EPAS1, EPCAM, EPHB4, EPHX2, ERBB2, ERBB3, ERBB4, ERG, ERN1, ERN2, ERVW-1, ESR1, ESR2, ESRP1, ESRRB, ETS1, ETS2, ETV1, ETV4, ETV5, EWSR1, EZH2, EZR, F2, F2R, F3, FANCC, FAS, FBLN2, FBN1, FBXO32, FDFT1, FERMT1, FEV, FEZF2, FFAR3, FGF1, FGF10, FGF16, FGF2, FGF3, FGF4, FGF7, FGF8, FGFR1, FGFR2, FGFR3, FGFR4, FLT1, FMR1, FN1, FNDC5, FOS, FOSB, FOXA2, FOXC1, FOXC2, FOXD3, FOXM1, FOXO1, FOXO3, FOXO4, FOXP1, FSHB, FTMT, FUT8, FXYD5, FZD7, FZD8, FZD9, FZR1, G3BP1, GABBR2, GADD45GIP1, GATA3, GATA4, GATA6, GC, GCG, GCNT1, GDF2, GDF5, GDF9, GDNF, GFI1B, GH1, GHR, GJA1, GLI1, GLI2, GLI3, GLIPR2, GLS, GMNN, GNA15, GNAQ, GNL3L, GON4L, GPS2, GREM1, GRHL2, GRIA2, GRM3, GRPR, GSK3B, GSN, GSTA4, GSX2, GTF2I, H1-3, H2AZ1, HAND1, HAND2, HAO1, HAS1, HAS3, HBEGF, HBP1, HDAC1, HDAC10, HDAC2, HDAC3, HDAC4, HDAC6, HDAC8, HDAC9, HELLS, HES1, HEY1, HGF, HHIP, HIC1, HIF1A, HINT1, HLX, HMG20A, HMG20B, HMGA1, HMGA2, HNF1B, HNF4A, HNRNPA1, HNRNPA2B1, HNRNPD, HOXA10, HOXA2, HOXA7, HOXA9, HOXB5, HOXC6, HOXC8, HOXC9, HRAS, HSD11B1, HSF1, HSP90AA1, HSPA5, HSPA9, HSPB3, HSPB6, HSPB8, HTATIP2, HTT, IAPP, ID1, ID2, ID3, ID4, IDH1, IFI16, IFNA2, IFNB1, IFNG, IFNGR1, IGF1, IGF2, IGF2BP1, IGFBP2, IKBKB, IKZF1, IL11, IL13, IL15, IL19, IL1A, IL1B, IL31, IL31RA, IL33, IL4, IL5, IL6, IL6R, IL7, ILK, INHA, INHBA, INS, INSIG1, INSIG2, INSR, IQGAP2, IRS1, ISL1, ITGA1, ITGA3, ITGA5, ITGAV, ITGB1, ITGB1BP1, ITGB3, ITPR1, JAG1, JAK1, JAK2, JUN, JUNB, KAT5, KCNK9, KCNQ2, KCNQ4, KDM1A, KDM2B, KDM4A, KDM4C, KDM5B, KDR, KIT, KITLG, KLB, KLF1, KLF11, KLF16, KLF2, KLF4, KLF5, KMT2A, KMT2D, KRAS, KRT5, L1CAM, LAMC1, LAMTOR1, LATS2, LDLR, LEF1, LEP, LEPR, LGALS1, LGR4, LHX1, LIF, LIN28B, LIN9, LMNA, LMNB1, LNX2, LOX, LOXL2, LRAT, LRP1, LRP2, LTBP4, LYPD6, MACROH2A1, MAD2L2, MAF, MAFB, MAP2K1, MAP2K2, MAP2K6, MAP3K1, MAP3K4, MAPK1, MAPK14, MAPK8, MAPT, MBD3, MBNL3, MBTPS1, MCAM, MDM2, MECOM, MECP2, MED1, MED12, MEF2A, MEF2C, MEF2D, MEMO1, MEN1, MEOX2, MESP1, MESP2, MET, MFAP2, MFSD2A, MGAT3, MGAT5, MIA, MIB1, MITF, MKNK1, MKX, MMP1, MMP2, MMP9, MPL, MPZ, MSC, MSGN1, MSI2, MSX1, MSX2, MTA1, MTF2, MTOR, MUC4, MXD3, MXI1, MYB, MYBL2, MYC, MYOC, MYOCD, MYOD1, NAA10, NAALADL2, NANOG, NCEH1, NCOA1, NCOA3, NCOA4, NDUFA13, NEDD9, NELFA, NEURL1, NEUROD1, NEUROD2, NEUROD4, NEUROG1, NEUROG2, NEUROG3, NFAT5, NFIC, NFKBIA, NFYA, NFYB, NGF, NIF3L1, NKX2-1, NKX2-3, NKX3-1, NKX3-2, NOG, NONO, NOSTRIN, NOTCH1, NOTCH2, NOTCH3, NOTCH4, NOX4, NPAS3, NPAT, NPC1, NPC1L1, NPLOC4, NPPB, NPPC, NPR1, NPTX1, NR1H3, NR2F2, NR3C1, NR3C2, NRAS, NREP, NRG1, NRTN, NRXN1, NSF, NT5E, NTF4, NTRK2, NUMB, NUPR1, OGA, OGT, OLIG2, OLR1, OPRK1, OSBPL8, OSM, OSR2, OTX2, P2RY14, PAF1, PALS1, PAX1, PAX2, PAX3, PAX6, PAX7, PAX8, PAX9, PBRM1, PBX1, PBX2, PCBP1, PCDH11Y, PCYT1A, PDCD4, PDE8A, PDGFB, PDGFRA, PDLIM1, PDLIM2, PDPK1, PDS5B, PDX1, PDYN, PEMT, PENK, PEX5L, PGF, PGR, PHF21A, PHOX2A, PIAS2, PIK3CA, PIK3R1, PIK3R2, PIM2, PITX2, PKP2, PLAT, PLAU, PLAUR, PLCD1, PLK1, PLN, PML, PMP22, POLR2A, POR, POSTN, POU2F1, POU3F2, POU4F1, POU4F2, POU5F1, PPARA, PPARG, PPARGC1A, PPID, PPIF, PPP1CA, PPP1R13L, PRAG1, PRCP, PRDM5, PRDM8, PRDX2, PRKAA1, PRKAA2, PRKAG3, PRKCD, PRKCE, PRKDC, PRKG1, PRKG2, PRKN, PRL, PRNP, PROKR1, PROX1, PRPF19, PRRX1, PSEN1, PTAFR, PTBP1, PTCH1, PTEN, PTF1A, PTGER1, PTGER4, PTGIS, PTGS2, PTH, PTHLH, PTK2, PTP4A1, PTP4A3, PTPN3, PURA, QKI, RAB1B, RAB23, RABL6, RACK1, RAD9A, RAF1, RALA, RANBP9, RAPGEF3, RARA, RARB, RARG, RASSF1, RB1, RB1CC1, RBL1, RBL2, RBM3, RBPJ, RBX1, RCOR1, RDH10, RECK, REL, REST, RET, RETN, RETNLB, RGCC, RHOA, RHOB, RHOC, RIGI, RIMS1, RLIM, RND3, RNF111, RNF126, RNF139, RNF2, RNF20, ROCK1, ROR1, RPL11, RPL22, RPS6KA3, RPTOR, RRP1B, RUNX2, RUNX3, RXRA, RYBP, RYK, RYR2, S100A2, S100A4, S100A8, S100A9, S100B, SALL4, SATB1, SATB2, SBDS, SCAP, SCN1B, SCUBE3, SCX, SDC2, SDC4, SDCBP, SEL1L, SEMA7A, SENP7, SERPINA3, SERPINB7, SERPINE1, SF1, SFRP1, SFRP2, SFRP4, SFTPA1, SGCB, SGK1, SH3TC2, SHC1, SHCBP1, SHH, SIAH1, SIRT1, SIRT2, SIX5, SKI, SKIL, SKP2, SLC13A5, SLC18A2, SLC6A3, SLIT2, SLITRK5, SMAD1, SMAD2, SMAD3, SMAD4, SMAD7, SMARCA2, SMARCA4, SMARCB1, SMARCC1, SMARCD3, SMARCE1, SMO, SMOC2, SMURF2, SNAI1, SNAI2, SNCA, SND1, SNX27, SOAT1, SOD1, SOD2, SOX1, SOX10, SOX17, SOX2, SOX21, SOX3, SOX4, SOX9, SP1, SP100, SP2, SP3, SP6, SP7, SPARC, SPDEF, SPI1, SPP1, SPRY1, SPRY2, SPTLC2, SRC, SREBF1, SREBF2, SRF, SRSF2, SS18, ST6GALNAC1, ST8SIA1, STAT1, STAT3, STAT5A, STAT5B, STK11, STUB1, STX2, SUV39H1, SUZ12, SYK, SYVN1, TAF4, TAF4B, TAL1, TBP, TBPL1, TBR1, TBX2, TBX20, TBX3, TBX5, TBXT, TCF3, TCF4, TCF7L1, TCF7L2, TCP1, TDG, TENM1, TERF2IP, TERT, TET1, TEX11, TFAP2A, TFAP2C, TFAP4, TFDP1, TFR2, TFRC, TGFB1, TGFB1I1, TGFB2, TGFB3, TGFBR1, TGFBR2, TGM2, THBS1, THBS2, THBS4, THPO, THRA, THRB, TIMP3, TLX3, TMPO, TNC, TNF, TNFRSF11A, TNFSF10, TP53, TP63, TP73, TREM1, TRH, TRIB3, TRIM29, TRPC1, TSC2, TWIST1, TWIST2, TXNIP, U2AF2, UACA, UBQLN1, UCHL1, UCN2, UFD1, UFL1, UGCG, UIMC1, USE1, USP22, UXT, VCAN, VCP, VEGFA, VEGFC, VGLL3, VHL, VIM, VSX2, VTN, WIF1, WNT1, WNT3A, WNT5A, WNT5B, WNT7A, WT1, WWC1, WWTR1, XBP1, YAP1, YBX1, YOD1, YY1, YY2, ZBED6, ZBTB17, ZBTB33, ZBTB7A, ZBTB7B, ZFP36, ZIC2, ZMPSTE24, ZNF217, ZNF281, ZNF382, ZNF467, ZNF503, ZNF652, ZNRF3, ZUP1
Column: LSA-2022-01385_Supplemental_Data_3.xlsx-Regulator-Regulator

Genes (772): ACE, ACKR3, ACOX1, ACSL4, ACSL5, ACTA2, ACTL6A, ACVR1, ADAM17, ADCYAP1, ADM, AGT, AGTR1, AGTR2, AHR, AKAP12, AKR1B1, AKT1, AKT2, AKT3, ALCAM, ALDH1A2, ALOX15, ALPL, AMER1, AMOT, AMOTL1, AMOTL2, ANG, ANGPT1, ANGPT2, ANKH, ANLN, ANXA2, ANXA7, AP2A2, APC, APOE, APP, AR, ARG2, ARID1A, ARID1B, ARNT2, ARRB1, ASCL1, ATF4, ATM, ATN1, AURKA, AURKB, BACH1, BAG1, BANP, BCL6, BDNF, BGN, BICC1, BIRC5, BMI1, BMP2, BMP4, BMP6, BMP7, BMPR1A, BMPR1B, BMX, BOK, BRAF, BRCA1, BRCA2, BRD2, BRD4, BRD7, C1GALT1, CACNA2D1, CAMK2N2, CAMP, CANX, CARM1, CASP3, CAV1, CBX2, CCN1, CCN2, CCN3, CCN5, CCND1, CCNL2, CCR2, CCT5, CD4, CD40LG, CD44, CDC73, CDH1, CDH11, CDH4, CDK2AP1, CDK7, CDKN1A, CDKN1B, CDKN2A, CDX1, CDX2, CEBPA, CELF2, CGA, CHADL, CHD4, CHD7, CHRNA3, CHUK, CKLF, CNR1, COL1A2, COL4A3, COLQ, COX4I1, CPE, CPEB3, CR1L, CREB1, CREBBP, CSF2, CSF3, CSNK2A1, CST5, CTBP1, CTCF, CTNNB1, CTNNBIP1, CTSG, CUX1, CXCL12, CXCR4, DAB2IP, DACH1, DCLK1, DCN, DDIT3, DDR1, DDX24, DEF6, DES, DGCR8, DHH, DICER1, DKK1, DLC1, DLL1, DLL3, DLX1, DLX2, DMD, DMP1, DNAJB4, DNAJB6, DNM2, DNMT1, DNMT3A, DNMT3B, DPY30, DSP, DUOXA1, DUSP1, DVL2, ECM1, ECSIT, EDN1, EED, EEF1D, EEF2K, EFNA1, EFNA2, EFNA3, EFNA4, EFNA5, EGF, EGFR, EGLN1, EGR1, EGR2, EGR3, EHD3, EHF, EID2, EIF2AK2, EIF4G2, EIF5A, ELF3, ELK1, ELOA, EMX2, ENPP1, EOMES, EP300, EPAS1, EPHA2, EPHB4, EPO, ERBB2, ERBB3, ERBB4, ERBIN, ERG, ERN1, ERP29, ESR1, ESR2, ESRP2, ESRRB, ETS1, ETV4, ETV5, EZH2, EZR, F2, F2R, F2RL1, F3, F7, FANCC, FAS, FBLN2, FBN1, FBXO32, FERMT1, FGF1, FGF16, FGF2, FGF3, FGF4, FGF8, FGFR1, FGFR2, FGFR3, FN1, FNDC5, FOLR1, FOS, FOXA1, FOXA2, FOXC1, FOXC2, FOXG1, FOXL2, FOXM1, FOXO3, FOXO4, FOXP3, FREM1, FREM2, FSHB, FZD7, G3BP1, GAS2L3, GATA3, GATA4, GATA6, GCM1, GDF2, GDF9, GHR, GIP, GJA1, GLI1, GLI2, GLI3, GLIPR2, GLIS2, GMNN, GNA12, GNA14, GNA15, GNAQ, GNB1, GNL3, GNL3L, GPD1, GPER1, GRB2, GRHL2, GRIP1, GRPR, H1-3, HAS3, HDAC1, HDAC10, HDAC2, HDAC3, HDAC6, HES1, HESX1, HEXIM1, HGF, HGS, HIC1, HIF1A, HMGA1, HMGB2, HNF1B, HNF4A, HNRNPA2B1, HNRNPK, HOXA10, HOXA11, HOXA9, HOXD11, HOXD3, HPGD, HRAS, HSF1, HSPA9, HTATIP2, HTT, ID1, ID2, ID3, ID4, IFNA2, IFNB1, IFNG, IGF1, IGF1R, IGF2BP1, IGFBP2, IGFBP5, IHH, IKBKB, IKBKG, IKZF1, IL10, IL10RA, IL13, IL15, IL17A, IL1A, IL1B, IL1RN, IL2, IL32, IL33, IL4, IL5, IL6, INHA, INHBA, IPMK, IQGAP2, IRF8, IRS1, ITGA4, ITGA5, ITGA6, ITGAV, ITGB1, ITGB1BP1, ITGB6, JAG2, JAK2, JARID2, JMY, JUN, JUNB, JUP, KAT5, KDM1A, KDM4A, KDR, KITLG, KLF10, KLF11, KLF2, KLF4, KLF5, KLF8, KMT2A, KRAS, KRT18, L1CAM, LAMC1, LAMC2, LAMTOR3, LAPTM4B, LASP1, LCN2, LCOR, LEF1, LETMD1, LGALS2, LGALS3, LGR4, LHX2, LIF, LILRB1, LIMA1, LIN28B, LIPE, LMNA, LMNB1, LNX2, LOX, LPAR3, LPIN1, LRIG1, LRP1, LRP6, LYL1, MACROH2A1, MAD2L1, MAL, MAP2K1, MAP3K3, MAP3K4, MAPK1, MAPK14, MAPK8, MAPK9, MBD1, MBD3, MCAM, MDM2, MDM4, MECP2, MED1, MED15, MEIS2, MEOX2, MESP1, MESP2, MET, MFAP2, MITF, MKX, MMP1, MMP9, MPO, MRPS18B, MSGN1, MSI1, MSX2, MT3, MTPN, MUC4, MYB, MYC, MYCN, MYCT1, MYD88, MYOC, MYOD1, MYOG, NANOG, NCOA4, NCOR1, NDP, NEDD9, NEK2, NEURL1, NEUROG1, NEUROG2, NF2, NFE2L2, NFIB, NFKB1, NFKBIA, NFYA, NGF, NHERF1, NKX2-1, NKX2-3, NKX2-5, NKX3-1, NKX3-2, NME1, NOC2L, NOG, NONO, NOTCH1, NOTCH3, NOX1, NPSR1, NQO1, NQO2, NR2E1, NR2F1, NR2F6, NR3C1, NR3C2, NRAS, NRG1, NRG2, NRXN1, NTRK1, NTRK2, NUPR1, OGA, OLA1, OLR1, OSM, OTX2, PADI4, PARP1, PAX1, PAX2, PAX3, PAX6, PBRM1, PBX1, PCBP2, PCDH9, PCGF2, PDGFB, PDLIM1, PDLIM2, PDX1, PGR, PHB1, PITX2, PKD1, PLA2G4A, PLAG1, PLIN3, PLK1, PML, PMP22, POLR2A, POSTN, POU2AF1, POU2F1, POU4F1, POU4F2, POU5F1, PPARG, PPARGC1A, PPP1CA, PPP1R13B, PPP1R13L, PPP3CA, PRDM1, PRKAA1, PRKAA2, PRKAG3, PRKAR1A, PRKCA, PRKCD, PRKCE, PRKCQ, PRKCZ, PRKG1, PRKN, PRL, PRNP, PROC, PROCR, PROX1, PTCH1, PTCH2, PTEN, PTGER4, PTGS1, PTGS2, PTH, PTHLH, PTK2, PTP4A1, PTPN3, RAC1, RACGAP1, RACK1, RAF1, RALA, RARA, RARB, RARG, RASSF1, RASSF3, RASSF6, RBFOX1, RBPJ, RCE1, RDH10, REL, RELA, REST, REV1, RHO, RHOA, RHOB, RLIM, RNASEH2B, RND3, RNF144B, RNF20, ROR1, ROR2, RPS29, RRM2B, RRP1B, RUNX1, RUNX2, RUNX3, RXRA, RYBP, S100A8, S100A9, S100P, SAFB, SALL2, SATB1, SATB2, SAV1, SBDS, SCX, SDCBP, SEL1L, SERPINB5, SERPINF1, SETD2, SFN, SFRP1, SFTPA1, SGK1, SHC1, SHH, SIAH2, SIM1, SIRT1, SIX1, SIX5, SKI, SKIL, SLC29A1, SLC5A8, SLCO1B3, SMAD1, SMAD2, SMAD3, SMAD4, SMAD5, SMAD7, SMARCA1, SMARCA2, SMARCA4, SMARCB1, SMARCD1, SMARCD3, SMO, SNAI1, SNAI2, SNCA, SOD1, SOX1, SOX10, SOX11, SOX2, SOX21, SOX3, SOX4, SOX7, SOX9, SP1, SP100, SP110, SP3, SPARC, SPDEF, SPP1, SPRY1, SPRY2, SRC, SRF, SS18, ST6GALNAC1, STAT1, STAT3, STAT5B, STAT6, STK11, STK3, SUFU, SUPT16H, SUV39H1, SUZ12, SYVN1, TAC1, TAF4, TAF4B, TAL1, TBR1, TBXT, TCF21, TCF4, TCF7, TCF7L2, TCP1, TENM1, TERT, TET2, TFAP2A, TFAP2C, TFAP4, TFEC, TFRC, TGFB1, TGFB2, TGFB3, TGFBR1, TGFBR2, TGFBR3, THRB, TIMP1, TIMP3, TLR4, TMPO, TNC, TNF, TNFSF10, TOPBP1, TOPORS, TP53, TP53BP2, TP63, TP73, TRAF3IP2, TREM1, TRIM25, TSC2, TSC22D3, TSN, TTC5, TWIST1, TWIST2, U2AF2, UBE3A, UBR5, UIMC1, UPF2, USP22, USP8, UXT, VCAN, VEGFA, VGLL3, VGLL4, VHL, VIM, VTN, WNT1, WNT3A, WNT4, WNT5A, WNT7A, WT1, WWP1, XPO1, YAP1, YBX1, YOD1, ZBED1, ZBED6, ZBTB33, ZEB1, ZEB2, ZFHX3, ZFP57, ZNF217, ZNF346, ZNF451, ZNF503, ZNRF3
Column: LSA-2022-01385_Supplemental_Data_2.xlsx-Regulator-Regulator

Genes (821): A2M, ABL1, ACE2, ACER3, ACKR3, ACSL4, ACTL6A, ACVR1C, ACVR2B, ACVRL1, ADAM15, ADAMTS5, ADCYAP1, ADM, ADRA1A, ADRA1B, ADRA1D, AFM, AGER, AGT, AHNAK, AHR, AKIRIN2, AKT1, ALDH1A2, ALDH2, ALK, ALOX12, ALOX15, ALYREF, AMD1, ANLN, AP2A2, APC, APLN, APOC1, APP, AQP5, AR, ARHGAP1, ARHGAP35, ARID1B, ARMC10, ASS1, ATAD2, ATF4, ATM, ATP7B, AURKA, AURKB, BAG6, BANP, BCAN, BCAS2, BCAS3, BCKDHA, BCL2L12, BCL6, BDNF, BLM, BMP2, BMP4, BMP6, BMP7, BMPR2, BPTF, BRAF, BRCA1, BRCA2, BRD2, BRD4, BRD7, BUB3, CABLES1, CALR, CAT, CAVIN1, CBX2, CBX3, CCDC8, CCN1, CCNE1, CCNH, CCNI, CCR2, CCT5, CD28, CD38, CD44, CD46, CD70, CDC37, CDC45, CDH1, CDH5, CDK2AP1, CDK5R2, CDK8, CDK9, CDKL2, CDKN1A, CDKN2A, CDT1, CEBPA, CEBPB, CEBPE, CENPX, CGGBP1, CHEK1, CHGB, CHI3L1, CIP2A, CLCA2, CLDN6, CLTC, CNBP, CNDP2, CNOT1, CNOT3, CNOT9, COL18A1, COL1A1, COL3A1, COL4A3, COL9A1, COLQ, COPS8, CPEB1, CR1L, CREB1, CREM, CRTAP, CSDE1, CSF1, CSF1R, CSF2RA, CSF2RB, CSF3, CST5, CTH, CTNNB1, CUL1, CUL4A, CUX1, CXCL12, CXCR3, CXCR4, CXXC1, CYBA, CYFIP1, CYP27A1, DAB2IP, DAG1, DCAF1, DDB1, DDB2, DDIT3, DDR1, DDX17, DDX24, DDX5, DEF6, DHX8, DKK1, DLX2, DMTF1, DNAJA4, DNASE1L3, DNMT3B, DOK2, DSC2, DUOX2, DYNLL1, E2F1, E2F3, E2F4, E2F5, EBF4, EDN1, EDN3, EEF1A1, EEF2K, EFNA2, EFNA5, EGF, EGFR, EGR1, EGR3, EHF, EHMT1, EHMT2, EID2, EIF2AK3, EIF2AK4, EIF4E, EIF4EBP1, EIF4G2, ELAC2, ELF4, ELK1, ELK4, ELL, ELN, ELOA, ENG, EOMES, EP300, EPAS1, EPCAM, EPHB4, EPOR, ERBB2, ERBB3, ERBB4, ESR1, ESR2, ESRP1, ETS1, ETV5, EVC, EXOC3L1, F2, F2R, F7, FAM3B, FBXL12, FBXW7, FERMT2, FGF1, FGF2, FGF4, FGFR2, FGFR4, FKBPL, FKRP, FLT3, FMR1, FN1, FOXC2, FOXD3, FOXG1, FOXM1, FOXO3, FOXO4, FOXO6, FOXP1, FXN, FXYD1, FZD8, G3BP2, GALNT3, GALNT6, GALR2, GAS2L3, GAST, GATA3, GATA6, GBP1, GCG, GCH1, GCK, GDF15, GFAP, GFI1B, GFM1, GH2, GLI1, GLI2, GLI3, GLIPR1, GNA14, GNA15, GNAQ, GNB1, GNB2, GNL2, GNL3, GPC3, GPC6, GPD1, GPER1, GRHL2, GSE1, GTF2B, GTF2I, H1-3, HDAC1, HDAC3, HDAC4, HES1, HES6, HEXIM1, HEY1, HGF, HIF1A, HMGA1, HNF4A, HNRNPA1, HNRNPA2B1, HNRNPD, HNRNPK, HOXA10, HOXB13, HOXB2, HOXB4, HPGD, HRAS, HSP90AA1, HSPA9, HSPB1, HSPG2, HSPH1, HTATIP2, HTR1A, HTT, HUNK, HUS1, HUWE1, IAPP, ICMT, ID1, ID2, ID3, ID4, IDH1, IDH2, IFNA2, IFNA4, IFNB1, IFNG, IGF1, IGF1R, IGF2, IGF2BP1, IGF2BP3, IGFBP2, IGFBP3, IGFBP7, IHH, IKZF1, IL15, IL1A, IL1B, IL2RA, IL3, IL5, IL6, ILK, ING3, ING4, ING5, INHBA, INHBB, INS, INSC, INSIG1, INSIG2, INSR, IQCB1, IRS1, ITGA5, ITGA9, ITGB1, ITGB8, ITGBL1, JADE1, JAK2, JUN, KAT5, KCTD11, KDM1A, KDM3A, KDM4A, KDM4B, KDM4D, KDM6B, KHDRBS2, KIF21A, KIF3A, KIT, KLB, KLF16, KLF17, KLF2, KLF4, KLF5, KLF6, KRAS, LAMB2, LATS2, LCAT, LDB1, LEF1, LGALS1, LGALS3, LIF, LIN28B, LMNB1, LMO2, LONP1, LPIN1, LPIN2, LZTS2, MACROH2A1, MAD2L2, MAGEA4, MAP2K1, MAP2K2, MAP2K4, MAP2K7, MAP4K4, MAPK1, MAPK10, MAPK3, MAPK8, MAPK9, MAPT, MARCHF7, MAX, MAZ, MBD3, MBNL3, MCRS1, MDM4, MED1, MED15, MED26, MET, MFAP2, MGAT3, MGAT5, MIA, MITF, MLLT11, MMP1, MMP2, MMP9, MNT, MPZ, MSI2, MSTN, MTA1, MTA2, MTA3, MTBP, MTHFD2, MUC1, MUC4, MXD1, MXD3, MXD4, MXI1, MYB, MYC, MYCBP, MYCN, MYOC, MYOCD, MYOF, MZF1, N4BP2L2, NAB2, NANOG, NASP, NCF1, NCOA4, NCOA5, NDN, NDST1, NEDD4, NEDD9, NELFB, NET1, NEUROG1, NFE2L2, NFIA, NFYA, NFYB, NGF, NHP2, NIBAN2, NKX2-3, NKX3-1, NOG, NOS1, NOSIP, NOSTRIN, NOTCH1, NOX1, NOX4, NPPB, NR1I2, NR2E1, NR3C2, NR4A1, NR4A3, NRG1, NSA2, NSMCE3, NTRK2, NUCLEOLIN, NUMBL, NUPR1, OAZ1, OGA, OGT, OLA1, OMG, OPRM1, OSM, PADI4, PAK1, PARN, PAX3, PAX7, PCBP1, PCBP4, PCDH11Y, PCGF2, PCLAF, PDCL3, PDGFB, PDGFC, PDGFRA, PDLIM2, PDPN, PDS5B, PDX1, PDYN, PDZD2, PELP1, PEX2, PGAM1, PGR, PHF1, PHF19, PHIP, PIK3CA, PIK3R1, PIM1, PIN1, PKM, PLAUR, PLK1, PLPP3, PLSCR1, PMEPA1, PMP22, PNN, PNPT1, POLDIP3, POR, POU2F2, POU5F1, PPARA, PPARGC1A, PPP1R13B, PPP1R13L, PPP1R1B, PPP2R3A, PPP2R5A, PPP5C, PRDM2, PRDM5, PRKAA2, PRKCA, PRKCB, PRKCD, PRKCQ, PRKCZ, PRKN, PRMT5, PRNP, PRPF19, PSEN1, PSMA2, PSMC3, PSMC4, PSMC5, PSMD6, PTAFR, PTBP1, PTCHD4, PTCRA, PTEN, PTGES, PTGS2, PTK2, PTP4A3, PTPA, PTPMT1, PTPN11, PTPN23, PTPN3, PTPN6, PTPRG, PTTG1, PUF60, PURA, PURB, PYHIN1, QKI, RAB27A, RAB27B, RAC1, RACGAP1, RACK1, RAD23B, RAF1, RALA, RAMAC, RANBP2, RARA, RARG, RASSF1, RASSF3, RASSF6, RB1, RB1CC1, RBBP7, RBM17, RBM3, RBMS1, RBMS3, RBPJ, REEP5, REL, RFFL, RGCC, RGS3, RHOA, RHOJ, RLIM, RNASEH2B, RNF126, RNF138, RNF144B, RNF2, RNF20, ROCK1, RPA2, RPL11, RPL15, RPL21, RPL22, RPL23A, RPRD1B, RPS14, RPS20, RPS25, RPS6KA5, RPS7, RPTOR, RSPO1, RUNX3, RUVBL1, S100A4, S100B, SAC3D1, SALL2, SALL4, SATB2, SCAP, SCGB1A1, SCML2, SEMA3A, SEMA6A, SERPINB5, SFRP1, SFRP4, SFTPA1, SH2B1, SH3BP2, SH3KBP1, SHC1, SHH, SKI, SKIL, SKP2, SLC13A5, SLC25A13, SLCO1B3, SMAD1, SMAD2, SMAD4, SMAD7, SMARCA1, SMARCA4, SMARCC1, SMC3, SMO, SNAI1, SOD2, SOX17, SOX2, SOX6, SP1, SP3, SPAG9, SPDEF, SPP1, SRC, SRCAP, SREBF1, SREBF2, SRRM1, ST6GAL1, ST8SIA1, STAM, STAM2, STAMBP, STAT3, STAT4, STAT5A, STAT5B, STK11, STK17A, STRAP, SUMO2, SUZ12, SYF2, TAF4B, TAL1, TARBP2, TBP, TBXT, TCF12, TCF21, TCF3, TCF7L1, TCP1, TERF1, TERT, TET1, TFAP2C, TFAP4, TFRC, TGFB1, TGFB1I1, TGFBR1, TGFBR2, TGM2, THBS4, THPO, TM7SF2, TNF, TNFRSF11A, TNFSF11, TOP1, TOP2A, TOPBP1, TOPORS, TOR2A, TP53, TP63, TP73, TRAF7, TRAP1, TRERF1, TRIB3, TRIM29, TRIM71, TRPC1, TRRAP, TSC2, TSPYL2, TTC5, TUBB1, TWIST1, TWIST2, TYMS, U2AF2, UBA6, UBE2E1, UBE3A, UBR5, UCHL1, UCP1, UGCG, UIMC1, USP22, USP36, USP42, VCAN, VEGFA, VHL, WASHC1, WDR13, WDR5, WDR82, WNT1, WNT16, WNT3A, WNT5B, WNT7B, WT1, WWTR1, XBP1, XIAP, YAP1, YEATS4, YWHAE, YWHAZ, YY1, YY2, ZBED6, ZBTB14, ZBTB16, ZBTB33, ZBTB49, ZBTB5, ZBTB7A, ZBTB7C, ZBTB8A, ZFYVE16, ZMIZ2, ZNF148, ZNF300, ZNF346, ZNF451, ZNF76
Column: LSA-2022-01385_Supplemental_Data_1.xlsx-Regulator-Regulator

Genes (688): ACER1, ACSL5, ACVRL1, ADAM10, ADAM21, ADCY3, ADCYAP1, ADD3, ADORA2A, AGRP, AHR, AIMP2, AIP, ALG10, ALG5, ALG6, ALG8, APBA3, APC, APP, AR, AREG, ARHGAP24, ARHGDIG, ARID1A, ARID4A, ARID4B, ARNT, ASB9, ASCL1, ASXL1, ASXL2, ATAD3A, ATE1, ATN1, ATP1B3, AXIN1, AZGP1, B3GAT2, BACH2, BANF1, BCL6, BCO2, BHLHA15, BHLHE40, BHLHE41, BMP2, BMP4, BMP7, BMPER, BMPR1B, BMPR2, BRCA1, BRD2, BRD4, BTNL2, CA4, CAMLG, CASZ1, CAV1, CAVIN1, CBX5, CBX7, CCL5, CCN2, CCN5, CCND1, CCNT1, CCR9, CD38, CD44, CD53, CDC45, CDC73, CDH1, CDK2AP1, CDK8, CDKL2, CDKN1B, CDKN3, CDX2, CDX4, CEBPA, CEBPB, CHGB, CHI3L1, CHRNA3, CHRNA5, CHUK, CIP2A, CLCA2, CLEC4G, CLOCK, CMTM8, CNDP2, CNOT6, CNOT6L, CNOT9, COL18A1, COL3A1, COL4A3, COL9A1, COLQ, COMMD1, COX4I1, CPE, CPEB1, CPXM1, CR1L, CREB1, CREBBP, CRY1, CSF1, CSNK2A1, CSNK2A2, CSNK2B, CST5, CTBP2, CTDSP1, CTNNB1, CTNND1, CTSG, CUL7, CXCR4, CYP1B1, CYSLTR2, DAB2IP, DDIT3, DEF6, DES, DGCR8, DICER1, DIO2, DKK1, DLC1, DLG4, DLL4, DMD, DNAAF6, DNAH5, DNMT1, DNMT3A, DNMT3B, DSC2, DSP, DUSP1, E2F1, E2F5, EAF1, EBF1, EDN1, EED, EFNA1, EFNA2, EFNA3, EFNA4, EFNA5, EGF, EGR1, EGR2, EHF, EIF4G2, ELF3, ELF5, EMX2, ENO1, EOMES, EP300, EPAS1, EPCAM, EPHB4, ERBB2, ERF, ERN1, ESR1, ESR2, ESRP1, ESRRA, ESRRG, ETS1, ETV3, ETV4, ETV5, EXOC8, EZH2, EZR, F7, FAM3B, FANCC, FBN1, FDCSP, FDFT1, FEZF2, FFAR3, FGF1, FGF10, FGF2, FGF3, FGFR2, FGFR3, FMR1, FNIP1, FOS, FOSL2, FOXA1, FOXA2, FOXC2, FOXD1, FOXM1, FOXO4, FRS2, FSHB, GALNT3, GALNT6, GAPDH, GATA2, GATA3, GATA4, GATA6, GDF2, GFAP, GH1, GJB6, GLI1, GLI2, GLI3, GLIPR1, GLIS1, GLS, GMNN, GNA14, GNAQ, GNAS, GNB1, GNB2, GPR39, GPR87, GRB2, GRHL2, H1-3, H2AX, H3C14, HBEGF, HDAC1, HDAC10, HDAC2, HDAC4, HDAC6, HES1, HES5, HESX1, HEY1, HGF, HHIP, HIF1A, HIF3A, HIVEP2, HLX, HNF1B, HNF4A, HNRNPA2B1, HNRNPR, HOXA10, HOXA2, HOXC11, HOXD3, HRAS, HSP90AA1, HSPA9, HTATIP2, HTR2B, HTT, HUNK, IDH1, IDH2, IFNG, IGF1, IGF1R, IGF2BP1, IGFBP5, IKBKB, IKBKG, IKZF1, IL10RA, IL15, IL17A, IL1A, IL1B, IL4, IL5, IL6, ILK, INHA, INHBA, INHBB, IQSEC1, IRS1, IRX4, IRX5, ISL1, ITGB1, ITK, JAG1, JPH2, JUN, JUNB, JUND, KCNE3, KCNK9, KDM4A, KDM4C, KDM5B, KDM6B, KDM8, KIF22, KLF2, KLF4, KLF5, KLF6, KMT2D, KRAS, KRT14, KRT16, LASP1, LCAT, LEF1, LGALS3, LGR4, LHX1, LHX2, LIMA1, LIN28B, LIPE, LOX, LOXL2, LOXL3, LRP6, LTBP4, MACROH2A1, MAD2L2, MAFB, MAP2K1, MAP2K7, MAP3K11, MAP3K12, MAPK1, MAPK8, MARCHF6, MARCKSL1, MATN3, MBD3, MCAM, MDM4, MECOM, MEIS2, MEMO1, MET, MFGE8, MGAT3, MGAT4C, MGAT5, MIA, MITF, MKI67, MLH1, MLLT11, MLLT3, MMP2, MMP9, MOGS, MPL, MRTFA, MSI2, MSX2, MTA1, MTA3, MTPN, MUC4, MYB, MYC, MYCN, MYOC, MYOD1, MYZAP, NANOG, NCOA2, NCOA3, NCOA4, NDRG2, NEDD4, NEDD9, NET1, NEUROG1, NEUROG2, NEUROG3, NFKBIA, NHERF1, NKX2-1, NMNAT1, NMU, NOG, NOS2, NOTCH1, NOTCH3, NPC1, NPPC, NR2E1, NR2F2, NR3C1, NR3C2, NR4A1, NRAS, NRG1, NRN1, NRXN1, NSMCE3, NUP155, NUPR1, NYX, OGA, OGT, OSM, OSTM1, OTX2, PAM, PARP1, PAX1, PAX2, PAX3, PAX4, PAX6, PBX1, PCBP1, PCBP2, PCDH11Y, PCGF2, PCYT1A, PDGFA, PDK1, PDPN, PDS5B, PDX1, PENK, PGR, PIK3CA, PINK1, PITX2, PKD1, PKM, PKP2, PLA2G2E, PLN, POMC, POU2F1, POU2F3, POU3F2, POU4F1, POU4F2, POU5F1, PPARG, PPARGC1A, PPARGC1B, PPP1R13L, PPP2R3A, PPP3CA, PPP3R1, PPP5C, PRDM1, PRDM2, PRDM5, PRKACB, PRKAG3, PRKCA, PRKCD, PRKCH, PRKG2, PRKN, PRL, PRMT5, PRNP, PROKR1, PSEN1, PTAFR, PTEN, PTF1A, PTGES, PTGES3, PTGS2, PTH, PTK2, PTP4A3, PTPN3, PTPN6, RAB27A, RAF1, RANBP2, RAP1GAP, RARA, RASSF1, RBBP9, RBM24, RBMS1, RBP2, RBPJ, RDH5, REST, RET, RETNLB, RFX2, RFX3, RGCC, RGMB, RGS19, RHO, RHOJ, RIF1, RIPK4, RLIM, RLN1, ROCK1, ROCK2, ROR1, RPL21, RPS14, RPS20, RPTOR, RRAS2, RUNX2, RXRA, RYBP, S100A2, S100A4, S100A8, S100A9, S100P, SALL4, SART1, SATB2, SBDS, SCGB1A1, SCX, SDR9C7, SENP7, SFN, SFRP1, SFRP4, SFTPA1, SGK1, SH2B1, SH3KBP1, SHCBP1, SIM2, SIRT1, SIX1, SIX5, SKI, SLC16A2, SLC17A7, SLC1A5, SLC27A1, SMAD7, SMARCA1, SMARCA2, SMARCA4, SMARCB1, SMARCC1, SMARCD3, SMO, SNAI1, SNAI2, SNAI3, SNAP91, SNCA, SND1, SOX1, SOX10, SOX17, SOX2, SOX3, SOX4, SOX7, SOX8, SOX9, SP1, SPDEF, SPINT1, SPRY2, SRA1, SRD5A1, SRF, SRRM1, SS18, ST6GALNAC1, STAG1, STAT3, STAT4, STAT5A, STAT5B, STK24, SUPT16H, SUZ12, SYK, SYVN1, TAF4, TAF4B, TAL1, TAS1R3, TBX3, TBXT, TCF4, TCF7, TCF7L2, TEAD1, TEAD2, TEAD3, TEAD4, TEK, TENM1, TERT, TET1, TFAM, TFAP2A, TFAP2C, TFAP4, TFRC, TG, TGFB1, TGFB2, TGFB3, TGFBR2, THRB, THY1, TIMELESS, TINCR, TLE4, TNF, TNFRSF11A, TNNC1, TP53, TP63, TP73, TRH, TRIM28, TRIM33, TRIM37, TRPV5, TSC2, TUNAR, TWIST1, TWIST2, TXK, UBE2I, UHMK1, UHRF2, ULK4, UPF2, USP37, VCAN, VHL, VIM, VLDLR, WASF3, WNT1, WNT11, WNT3, WNT3A, WNT5B, WNT7A, WT1, WWC1, WWP1, WWTR1, YAP1, YBX3, YY1, ZBTB14, ZBTB33, ZBTB7A, ZC3H8, ZEB1, ZFHX3, ZFP57, ZMIZ2, ZNF184, ZNF202, ZNF217, ZNF382, ZNF503
Column: LSA-2022-01385_Supplemental_Data_4.xlsx-Regulator-Regulator

Paper: PMC9039347
